Gene lists read by software from the paper's tables and supplementary files (Rummagene). Names were converted to human gene symbols, whatever the organism studied; row order is not kept.

Genes (5): MDM2, MYC, SMARCAL1, STAG2, TP53
Column: ijms-26-06765.nxml-Table_1-Pathway

Paper: PMC12295417
